Paper: PMC7337319
Source: Rummagene, which extracts columns of genes from supplementary tables. Genes are given as human symbols even where the study used another organism, and not in the table's order.

Column: pone.0235655.s003.xlsx-Patients_Roifman-Family
Caption: patients and 8 foetuses, 11 RFMN (15 patients) and 4 LWS families (5 patients) (**S1 Table**)  Census of all patients with biallelic RNU4ATAC pathogenic variants published in the literature (May 2020).(XLSX)  Click here for additional data file
Genes (7): KRT1 KRT10 KRT3 KRT4 KRT5 KRT7 KRT9
